Paper: PMC4710947
Gene lists read by software from the paper's tables and supplementary files (Rummagene). Names were converted to human gene symbols, whatever the organism studied; row order is not kept.

Column: IJE2015-375349.nxml--Sample_ID
Caption: of the 8 ACC patients, including ENSAT stage at surgery [18], are shown in **Table 1**  Clinical and tumor characteristics of the ACC patients analyzed in this studyC1C2C3C4C5C6C7C8
Genes (6): C4A, C3, C2, C6, C5, C7
